Paper: PMC9454787
Source: Rummagene, which extracts columns of genes from supplementary tables. Genes are given as human symbols even where the study used another organism, and not in the table's order.

Column: cancers-14-04179.nxml--Cell_Cycle_Specific_Genes_Dysregulated_in_RB_Serum_Small_EVs
Caption: sEVs with dysregulated target cell cycle-related genes including c-MYC and MYCN were listed in **Table 3**  Expression status and interactions of miRNAs and lncRNAs with their target dysregulated cell cycle specific genes identified in RB serum small extracellular vesiclesRB1CCND1E2F3CDKN1ACDKN1BTP53c-MYCMYCNMDM2WASLHSP90AA11XIAPAKAP8BRCA1CYLDFBXO31KIF2CCEP55
Genes (16): E2F3 BRCA1 CYLD AKAP8 MDM2 CDKN1A RB1 WASL CEP55 KIF2C XIAP CCND1 CDKN1B TP53 MYCN FBXO31
